Gene lists read by software from the paper's tables and supplementary files (Rummagene). Names were converted to human gene symbols, whatever the organism studied; row order is not kept.

Genes (1228): A2M, AAK1, ABCE1, ABL1, ABL2, ACAD10, ACAD11, ACADSB, ACADVL, ACIN1, ACLY, ACOX1, ACSL3, ACTC1, ACTG1, ACTL6A, ACTR2, ACTR3, ACVR1, ACVR1B, ACVR2A, ACVR2B, ADCK1, AFF1, AFF4, AFG3L2, AGK, AGRN, AHCYL1, AHNAK, AHSG, AIFM1, AKR1B1, AKR1C1, AKT2, ALDH1A1, ALDH1A2, ALDH1A3, ALDH1B1, ALDH2, ALDH3A2, ALDH4A1, ALG1, ALPP, ALYREF, ANAPC4, ANAPC5, ANAPC7, ANKRD54, ANP32A, ANP32B, ANXA1, ANXA2, ANXA4, ANXA7, AP1B1, AP2A1, AP2A2, AP2B1, AP2M1, AP2S1, AP3B1, APLP2, APOB, APOBEC3C, APRT, ARCN1, ARG1, ARGLU1, ARID1A, ARK2N, ARL1, ARL8B, ARPC1B, ARPC2, ARPC4, ASNS, ATAD3A, ATAD3B, ATP1A1, ATP2A2, ATP5F1A, ATP5F1C, ATP5F1E, ATP5MG, ATP5MJ, ATP5PD, ATP5PO, ATP6V0A1, ATXN2L, AUP1, AURKA, AURKB, AURKC, AXIN1, AZGP1, AZI2, BAG2, BANF1, BASP1, BAZ1B, BCAS2, BCLAF1, BCR, BGN, BLMH, BMP2K, BMPR1A, BMPR1B, BMPR2, BMX, BRAF, BRD2, BRD3, BRD4, BRSK2, BSG, BST2, BTK, BUB1, BUB3, BYSL, BZW2, C2CD5, C3, CAB39, CABLES1, CABLES2, CAD, CALCOCO2, CALD1, CALM1, CAMK2B, CAMK2D, CAMK2G, CAMKK1, CAMKK2, CAND1, CANX, CAPN1, CAPN6, CAPRIN1, CAPZA1, CAPZB, CASK, CASP14, CAT, CAVIN1, CBX3, CBX5, CCAR1, CCNA2, CCNB1, CCNB2, CCNE1, CCNE2, CCNH, CCNK, CCNL2, CCNT1, CCNT2, CCT2, CCT3, CCT4, CCT8, CD55, CD59, CDC16, CDC23, CDC27, CDC37, CDC42BPA, CDC42BPB, CDC5L, CDC7, CDC73, CDK1, CDK10, CDK11B, CDK12, CDK13, CDK16, CDK17, CDK18, CDK2, CDK4, CDK5, CDK6, CDK7, CDK8, CDK9, CDKL5, CDS2, CDSN, CEBPZOS, CENPB, CEP192, CHCHD3, CHD4, CHEK1, CHEK2, CHERP, CHMP1A, CHMP2A, CHMP2B, CHMP3, CHMP4B, CHMP5, CHP1, CHTOP, CHUK, CILK1, CIT, CKAP4, CLK1, CLK2, CLK3, CLK4, CLTC, CMBL, CMTM3, CNP, COPA, COPB1, COPB2, COPG1, COQ8A, CORO1C, COX4I1, COX6C, COXFA4, CPOX, CRYAB, CSE1L, CSF1R, CSH2, CSK, CSN1S1, CSNK1A1, CSNK1D, CSNK1E, CSNK1G3, CSNK2A1, CSNK2A2, CSNK2B, CSRP1, CSTA, CTCF, CTDSPL2, CTNNB1, CTPS1, CTR9, CTSA, CTSB, CTTN, CYB5R3, CYP11A1, CYP19A1, DAP3, DAPK1, DAPK3, DARS1, DCAF7, DCD, DCK, DCN, DCTPP1, DDB1, DDOST, DDR1, DDR2, DDX17, DDX21, DDX24, DDX3X, DDX41, DDX42, DDX46, DDX5, DDX54, DECR1, DEK, DHCR24, DHCR7, DHRS2, DHRS3, DHRS4, DHX15, DHX30, DHX9, DIAPH1, DKC1, DLAT, DLD, DLST, DNAJA1, DNAJA2, DNAJA3, DNAJB11, DPM1, DPP4, DPYSL2, DSC1, DSC3, DSG1, DSP, DYNC1H1, DYNLL1, DYRK1A, DYRK1B, DYRK2, ECH1, EEF1A1, EEF1B2, EEF1D, EFCAB14, EFTUD2, EGFR, EHMT1, EHMT2, EIF1AX, EIF2AK1, EIF2AK3, EIF2AK4, EIF3A, EIF3B, EIF3C, EIF3D, EIF3E, EIF3F, EIF3G, EIF3H, EIF3I, EIF3J, EIF3K, EIF3L, EIF3M, EIF4A3, EIF4G1, EIF5B, ELOB, EML4, EPHA1, EPHA2, EPHA3, EPHA4, EPHA5, EPHA7, EPHB1, EPHB2, EPHB3, EPHB4, EPHB6, EPRS1, ERBB4, ERCC2, ERGIC1, ERH, ERN1, ERP44, ESYT1, EWSR1, FABP5, FAF2, FAM117A, FAM120A, FAM222B, FANCI, FARP1, FASN, FASTKD2, FASTKD5, FBL, FBRS, FDXR, FECH, FER, FES, FGA, FGB, FGFR1, FGFR2, FGFR3, FGFR4, FGG, FGR, FIBP, FIG4, FLG, FLNB, FLOT1, FLOT2, FLT4, FN3K, FN3KRP, FRK, FTH1, FTL, FUS, FYN, GAK, GANAB, GAPVD1, GAR1, GART, GATD3, GC, GCDH, GCN1, GFPT1, GGH, GLB1, GLUL, GNA11, GNAI2, GNAQ, GNG5, GPC1, GPC3, GPC6, GRAMD1A, GRB2, GRK2, GRK3, GRPEL1, GSK3A, GSK3B, GSKIP, GSN, GSPT1, GSR, GSTP1, GTF2F1, GTF2F2, GTF2I, H1-0, H1-2, H1-4, H1-5, H2AX, H2AZ1, HACD3, HADH, HADHA, HADHB, HASPIN, HCK, HDAC1, HDAC10, HDAC2, HDAC6, HDGF, HDGFL2, HEBP1, HINT1, HIPK1, HIPK2, HIPK3, HIRIP3, HLA-A, HLA-C, HM13, HMG20A, HMGB1, HMGB3, HMGN1, HMGN2, HNRNPA1, HNRNPA3, HNRNPAB, HNRNPC, HNRNPD, HNRNPDL, HNRNPF, HNRNPH1, HNRNPH3, HNRNPK, HNRNPM, HNRNPR, HNRNPU, HNRNPUL1, HNRNPUL2, HP1BP3, HPCAL1, HPGDS, HSD11B2, HSD17B1, HSD17B10, HSD17B11, HSD17B12, HSD17B2, HSD17B4, HSD3B1, HSDL2, HSP90AA1, HSP90AB1, HSP90B1, HSPA1A, HSPA2, HSPA4, HSPA5, HSPA8, HSPA9, HSPB1, HSPH1, HTATSF1, HYOU1, IDH3A, IFNLR1, IGF1R, IGF2BP3, IKBKB, IKBKE, IKBKG, ILF2, ILF3, ILK, IMMT, IMPDH2, INCENP, INPPL1, INSR, IPMK, IPO4, IPO5, IPO7, IQGAP1, IRAK1, IRAK4, IRS4, ISOC1, ISOC2, ITGB1, IVD, IWS1, JAK1, JAK2, JAK3, JUP, KDR, KHDRBS1, KHSRP, KIF5B, KIT, KMT2A, KPNA2, KPNB1, KPRP, KRT1, KRT13, KRT17, KRT18, KRT19, KRT4, KRT5, KRT78, KRT8, KRT80, KRT81, KRT85, LAMTOR3, LARP1, LARS1, LAS1L, LASP1, LATS1, LATS2, LCK, LEO1, LGALS3BP, LGALS8, LIMK1, LIMK2, LIMS1, LMNA, LMNB1, LMNB2, LOC102724594, LONP1, LPCAT1, LPCAT3, LRRK2, LSM14A, LTV1, LUC7L2, LUC7L3, LUZP1, LYN, LYRM4, LYZ, MACROH2A1, MACROH2A2, MAGOHB, MAIP1, MAOA, MAP2K1, MAP2K2, MAP2K3, MAP2K4, MAP2K5, MAP2K6, MAP3K1, MAP3K10, MAP3K11, MAP3K13, MAP3K15, MAP3K2, MAP3K20, MAP3K21, MAP3K3, MAP3K4, MAP3K5, MAP3K6, MAP3K7, MAP3K9, MAP4, MAP4K1, MAP4K2, MAP4K3, MAP4K4, MAP4K5, MAPK1, MAPK11, MAPK14, MAPK3, MAPK6, MAPK7, MAPK8, MAPK9, MAPKAPK5, MAPRE1, MARK1, MARK2, MARK3, MARK4, MAST3, MAST4, MASTL, MAT2A, MATR3, MCM2, MCM5, MCM7, MDC1, MELK, MELTF, MERTK, MET, MFAP1, MICOS13, MIF, MINK1, MKNK1, MKNK2, MLLT1, MNAT1, MOB1B, MOB2, MPC2, MRPL12, MRPL3, MRPL47, MRPL57, MRPS11, MRPS15, MRPS2, MRPS21, MRPS22, MRPS23, MRPS26, MRPS27, MRPS28, MRPS31, MRPS34, MRPS35, MRPS7, MRPS9, MRTO4, MSH6, MST1R, MTA2, MTHFD1, MTREX, MYBBP1A, MYH10, MYH9, MYL12B, MYL4, MYL6, MYLK, MYLK3, MYO1B, MYO1C, MYO1D, NADSYN1, NAGK, NAP1L1, NAP1L4, NARS1, NASP, NCBP2AS2, NDUFA6, NEK1, NEK2, NEK3, NEK6, NEK7, NEK9, NIPBL, NIPSNAP1, NIPSNAP2, NKRF, NLK, NME4, NOL7, NOLC1, NONO, NOP56, NPM1, NQO1, NQO2, NSDHL, NSUN5, NT5E, NTRK1, NUAK1, NUCLEOLIN, NUDC, NUDT21, NUMA1, NUP155, NUP205, NUP93, OSBPL3, OSBPL8, OSGEP, OXSR1, P3H3, PABPC4, PACSIN3, PAF1, PAG1, PAK4, PARP1, PARP16, PCBP1, PCBP2, PCGF3, PCGF5, PCYT1A, PDCD5, PDCD6, PDCD6IP, PDE10A, PDGFRA, PDGFRB, PDIA4, PDIK1L, PDPK1, PDXK, PECR, PELP1, PFKL, PGAM5, PGRMC1, PGRMC2, PHB1, PHB2, PHF14, PHF5A, PHGDH, PHKA2, PHKB, PHKG2, PIK3C3, PIKFYVE, PIM1, PIM2, PIM3, PIP, PIP4K2A, PIP4K2B, PIP4K2C, PKMYT1, PKN1, PKN2, PKN3, PLD1, PLD3, PLIN3, PLK1, PLK4, PLS3, PNN, POLDIP3, POLR2A, POLR2B, POLR2C, POLR2E, POLR2G, POLR2H, POLR2J, POLR2L, POR, PPHLN1, PPM1G, PPP1CA, PPP2CA, PPP2R1A, PPP4C, PPP4R2, PPP4R3A, PPP6C, PRDX4, PRKAA1, PRKAA2, PRKAB1, PRKAB2, PRKACA, PRKAG1, PRKAG2, PRKAR1A, PRKAR2A, PRKCA, PRKCB, PRKCD, PRKCQ, PRKD1, PRKD2, PRKD3, PRKDC, PRKG1, PRKX, PRMT1, PRMT5, PRNP, PRP4K, PRPF19, PRPF40A, PRPF6, PRPF8, PRSS3, PSMA1, PSMA2, PSMA3, PSMA4, PSMA5, PSMA6, PSMA7, PSMB5, PSMB6, PSMB7, PSMC2, PSMC3, PSMC5, PSMD11, PSMD3, PSMD6, PSME1, PSME3, PSPC1, PSTPIP2, PTCD3, PTGES3, PTGR1, PTK2, PTK2B, PTPN1, PTRH2, PUF60, PXN, PYCR1, RAB10, RAB11B, RAB14, RAB18, RAB1A, RAB1B, RAB27A, RAB2A, RAB35, RAB5C, RAB7A, RACK1, RAD23B, RALY, RANGAP1, RARS1, RASSF2, RASSF4, RB1, RBBP5, RBBP6, RBBP7, RBM10, RBM14, RBM17, RBM25, RBM39, RBM8A, RBMX, RCC2, RCN1, RCN2, REEP5, RHOA, RING1, RIOK2, RIPK2, RNF2, RNH1, RNPS1, RO60, ROCK1, ROCK2, RPL10, RPL10A, RPL11, RPL12, RPL13, RPL13A, RPL14, RPL17, RPL18A, RPL21, RPL23A, RPL24, RPL26, RPL27, RPL27A, RPL28, RPL3, RPL30, RPL34, RPL35, RPL35A, RPL37A, RPL38, RPL4, RPL5, RPL6, RPL7, RPL7A, RPL8, RPLP0, RPLP2, RPN1, RPN2, RPS10, RPS11, RPS12, RPS13, RPS14, RPS15, RPS15A, RPS16, RPS17, RPS18, RPS19, RPS2, RPS20, RPS21, RPS23, RPS24, RPS25, RPS26, RPS27, RPS27A, RPS28, RPS3, RPS3A, RPS4X, RPS5, RPS6, RPS6KA1, RPS6KA3, RPS6KA4, RPS6KA5, RPS6KA6, RPS7, RPS8, RPS9, RPSA, RRP7A, RSF1, RSL1D1, RSU1, RTF1, RTRAF, RUVBL1, RUVBL2, S100A11, S100A14, S100A7, S100P, SACK1A, SACK1B, SACK1D, SACK1G, SAFB, SAFB2, SAP18, SAP30BP, SART3, SBSN, SCAF4, SDC1, SDC2, SDHA, SEC13, SEC16A, SEC22B, SEC61A1, SEC63, SERBP1, SERPINA1, SERPINB12, SERPINB2, SERPINC1, SERPINH1, SET, SF3A1, SF3A2, SF3A3, SF3B1, SF3B2, SF3B3, SF3B4, SGK2, SGK3, SHMT2, SIGMAR1, SIK1, SIK2, SIK3, SIN3A, SKIC8, SKP1, SLC1A5, SLC25A10, SLC25A22, SLC25A24, SLC25A3, SLC25A4, SLC25A5, SLC2A1, SLC39A7, SLC3A2, SLC7A5, SLK, SMARCA4, SMARCA5, SMARCC1, SMARCC2, SMU1, SNCA, SNRNP200, SNRNP40, SNRNP70, SNRPA, SNRPB, SNRPD1, SNRPD2, SNRPD3, SNRPG, SNU13, SNW1, SNX3, SON, SORT1, SPR, SPRR1B, SPTAN1, SPTBN1, SPTLC1, SRC, SRI, SRP68, SRP72, SRPRB, SRRM1, SRRM2, SRRT, SRSF1, SRSF10, SRSF11, SRSF2, SRSF3, SRSF4, SRSF5, SRSF6, SRSF7, SRSF9, SSR3, SSR4, SSRP1, ST13, STK10, STK11, STK16, STK17A, STK17B, STK3, STK33, STK35, STK38, STK39, STK4, STOM, STOML2, STRADA, STRAP, STT3A, SUB1, SUGP2, SUPT16H, SUPT5H, SUPT6H, SURF4, SYK, SYNCRIP, TAB1, TAF1A, TAGLN, TAGLN2, TANK, TAOK1, TAOK2, TAOK3, TARDBP, TARS1, TBK1, TBKBP1, TBP, TCOF1, TCP1, TEC, TECR, TEK, TESK1, TESK2, TFG, TFRC, TGFBR1, TGFBR2, TGM2, TGM3, THRAP3, TIAL1, TIMM50, TIMMDC1, TLN1, TMED10, TMEM109, TMEM33, TMEM43, TMT1A, TNIK, TNK1, TNK2, TNPO1, TOMM5, TOP1, TOP2A, TOP2B, TP53RK, TPM1, TPM3, TPM4, TPRKB, TRA2A, TRA2B, TRAF2, TRAP1, TRIM28, TRIP13, TROAP, TSG101, TSR1, TST, TTC14, TTK, TUBB, TUFM, TXNRD1, TYK2, U2AF2, U2SURP, UBA1, UBA2, UBE2G2, UBTF, UGDH, UGGT1, ULK1, ULK3, UQCRQ, USO1, VAC14, VAPA, VARS1, VCL, VCP, VDAC1, VDAC2, VIL1, VIM, VPS4A, WDR18, WDR44, WEE1, XPC, XPO1, XPO5, XPOT, YARS1, YES1, YTHDC1, YWHAB, YWHAE, YWHAG, YWHAH, YWHAQ, YWHAZ, ZC3H15, ZC3H18, ZMYND8, ZRANB2
Column: mmc1.xlsx-Lysate_mix_1-gene_name

Genes (1155): A2M, AAK1, ABCB10, ABCD3, ABCE1, ABCF1, ABL1, ABL2, ACAD10, ACAD11, ACADVL, ACIN1, ACLY, ACOX1, ACOX3, ACSL3, ACTC1, ACTG1, ACTL6A, ACTN4, ACTR2, ACTR3, ACVR1, ACVR1B, ACVR2A, ACVR2B, ADCK1, AFF1, AFF4, AFG3L2, AGK, AGRN, AHCY, AHCYL1, AHNAK, AHSG, AIFM1, AK2, AKR1C3, ALDH1A1, ALDH1A2, ALDH1A3, ALDH1B1, ALDH2, ALDH3A2, ALDH4A1, ALPP, ALYREF, ANAPC4, ANAPC5, ANAPC7, ANKHD1, ANKRD54, ANP32B, ANXA1, ANXA2, ANXA4, ANXA7, AP2A1, AP2A2, AP2B1, AP2M1, AP2S1, AP3B1, APLP2, APOA1, APOA2, APOB, APOBEC3C, APRT, ARGLU1, ARHGEF11, ARK2N, ARL1, ARPC2, ARPC4, ATAD3A, ATP1A1, ATP2A2, ATP5F1A, ATP5F1B, ATP5F1C, ATP5F1E, ATP5MJ, ATP5PB, ATP5PO, ATP6V0D1, ATP6V1A, AUP1, AURKA, AURKB, AURKC, AXIN2, AXL, AZI2, BAG2, BANF1, BASP1, BAZ1B, BCAP31, BCLAF1, BCR, BLMH, BMP2K, BMPR1A, BMPR1B, BMPR2, BMX, BRAF, BRSK2, BSG, BST2, BTF3, BTF3L4, BTK, BUB1, BUB3, BYSL, C1QBP, C1orf174, C2CD5, C3, CAB39, CABLES1, CAD, CALCOCO2, CALM1, CALR, CAMK2B, CAMK2D, CAMK2G, CAMKK1, CAMKK2, CAND1, CANX, CAPN6, CAPRIN1, CAPZA1, CAVIN1, CBX3, CBX5, CCNA2, CCNB1, CCNB2, CCNC, CCNE1, CCNH, CCNJ, CCNK, CCNT1, CCNT2, CCT2, CCT3, CCT4, CCT5, CCT6A, CCT7, CCT8, CD46, CD55, CD59, CDC16, CDC23, CDC27, CDC37, CDC42, CDC42BPA, CDC42BPB, CDC42BPG, CDC5L, CDC73, CDK1, CDK10, CDK11B, CDK12, CDK13, CDK16, CDK17, CDK18, CDK2, CDK5, CDK6, CDK7, CDK8, CDK9, CDKL5, CEBPZOS, CENPB, CEP192, CHCHD3, CHD4, CHEK1, CHEK2, CHERP, CHMP1A, CHMP1B, CHMP2A, CHMP2B, CHMP4B, CHTOP, CHUK, CILK1, CIT, CKAP4, CLK1, CLK3, CLK4, CLTC, CMBL, CNP, COPA, COPB1, COPB2, COPS2, COQ8A, COX6C, COXFA4, CPOX, CPVL, CRKL, CSE1L, CSF1R, CSH2, CSK, CSN1S1, CSNK1A1, CSNK1D, CSNK1E, CSNK1G3, CSNK2A1, CSNK2A2, CSNK2B, CSRP1, CSTA, CTCF, CTDSPL2, CTNNB1, CTNND1, CTPS1, CTR9, CTSB, CTSD, CYB5R3, CYC1, CYP11A1, CYP19A1, DAP3, DAPK1, DAPK3, DARS1, DCAF7, DCD, DCK, DCN, DCTPP1, DDB1, DDOST, DDR1, DDR2, DDX1, DDX17, DDX21, DDX24, DDX3X, DDX41, DDX46, DDX5, DDX54, DECR2, DEK, DHCR24, DHCR7, DHRS2, DHRS3, DHRS4, DHX15, DHX30, DHX9, DKC1, DLAT, DLST, DNAJA1, DNAJA2, DNAJA3, DNAJB11, DPEP1, DPM1, DSG1, DSP, DTYMK, DYNC1H1, DYNLL1, DYRK1A, DYRK1B, DYRK2, ECH1, ECHS1, EEF1A1, EFCAB14, EFTUD2, EGFR, EHD2, EHMT1, EHMT2, EIF2AK1, EIF2AK3, EIF2AK4, EIF2S1, EIF2S2, EIF2S3, EIF3A, EIF3B, EIF3C, EIF3D, EIF3E, EIF3F, EIF3G, EIF3H, EIF3I, EIF3J, EIF3K, EIF3L, EIF3M, EIF4A3, EIF5B, ELAVL1, ELOB, EML4, EPHA1, EPHA2, EPHA3, EPHA4, EPHA5, EPHA7, EPHB1, EPHB2, EPHB3, EPHB4, EPHB6, EPRS1, ERBB4, ERCC2, ERGIC1, ERH, ERN1, ESYT1, ETFA, EWSR1, EZR, FABP5, FAF2, FAM117A, FAM120A, FAM222B, FANCI, FARP1, FASN, FASTKD5, FBL, FBRS, FBRSL1, FECH, FEN1, FER, FES, FGA, FGB, FGFR1, FGFR2, FGFR3, FGFR4, FGG, FGR, FH, FIBP, FIG4, FLNA, FLOT1, FLOT2, FLT4, FN3K, FN3KRP, FRK, FTH1, FUBP1, FUS, FYN, GAK, GANAB, GAPVD1, GAR1, GCDH, GCN1, GGH, GLB1, GLO1, GLS, GLUD1, GLUL, GNA11, GNAI2, GNAQ, GNB2, GOLGA2, GPC1, GPC3, GPC6, GPI, GRAMD1A, GRB2, GRK2, GRK3, GSK3A, GSK3B, GSKIP, GSN, GSPT1, GSR, GSTP1, GTF2F1, GTF2F2, GTF2I, H1-2, H1-4, H1-5, H2AC21, H2AX, H2AZ1, H2BC26, HADHA, HADHB, HASPIN, HCK, HDAC1, HDAC10, HDAC6, HDGFL2, HEBP1, HEXIM1, HINT1, HIPK1, HIPK2, HIPK3, HIRIP3, HLA-A, HMG20A, HMGA1, HMGA2, HMGB1, HMGB2, HMGB3, HMGN1, HMGN2, HNRNPA1, HNRNPA2B1, HNRNPA3, HNRNPC, HNRNPD, HNRNPDL, HNRNPF, HNRNPH1, HNRNPH3, HNRNPK, HNRNPM, HNRNPR, HNRNPU, HNRNPUL1, HNRNPUL2, HP1BP3, HPCAL1, HPGDS, HSD11B2, HSD17B1, HSD17B10, HSD17B11, HSD17B12, HSD17B2, HSD17B4, HSD3B1, HSDL2, HSP90AA1, HSP90AB1, HSPA1A, HSPA2, HSPA5, HSPA8, HSPA9, HSPB1, HSPH1, HTATSF1, IDH2, IFNLR1, IFT80, IGF1R, IGF2BP1, IGF2BP3, IKBKB, IKBKE, IKBKG, ILF2, ILF3, IMMT, INCENP, INPPL1, INSR, IPMK, IPO5, IPO7, IQGAP1, IQGAP2, IRAK1, IRAK3, IRAK4, IRS4, ISOC1, ISOC2, ITGB1, IWS1, JAK1, JAK2, JAK3, KDR, KHDRBS1, KHSRP, KIT, KMT2A, KPNA1, KPNA2, KPNB1, KRT13, KRT18, KRT19, KRT31, KRT36, KRT4, KRT5, KRT8, KRT80, KRT81, KRT84, KRT85, LAMTOR3, LARP1, LAS1L, LASP1, LATS1, LATS2, LCK, LEO1, LGALS3BP, LGALS8, LIMK1, LIMK2, LMNA, LMNB1, LOC102724023, LOC102724594, LPCAT1, LRPPRC, LRRC59, LRRK2, LSM14A, LTV1, LUC7L2, LUZP1, LYN, LYRM4, MACROH2A1, MACROH2A2, MAGOHB, MAIP1, MAP2K1, MAP2K2, MAP2K3, MAP2K4, MAP2K5, MAP2K6, MAP3K1, MAP3K10, MAP3K11, MAP3K12, MAP3K15, MAP3K2, MAP3K20, MAP3K21, MAP3K3, MAP3K4, MAP3K5, MAP3K6, MAP3K7, MAP3K9, MAP4K1, MAP4K2, MAP4K3, MAP4K4, MAP4K5, MAPK1, MAPK11, MAPK14, MAPK3, MAPK6, MAPK7, MAPK8, MAPK9, MAPKAPK5, MAPRE1, MARK1, MARK2, MARK3, MARK4, MAST3, MAST4, MASTL, MATR3, MCM3, MCM7, MELK, MERTK, MET, MFAP1, MINK1, MKNK1, MKNK2, MNAT1, MOB1B, MOB2, MPC2, MRPL12, MRPL3, MRPL57, MRPS10, MRPS15, MRPS2, MRPS22, MRPS23, MRPS26, MRPS27, MRPS28, MRPS31, MRPS34, MRPS35, MRPS7, MRPS9, MRTO4, MSH6, MTA2, MTREX, MYBBP1A, MYH10, MYH9, MYL12B, MYL4, MYL6, MYLK, MYLK3, MYO1B, MYO1C, NACA, NAGK, NAP1L1, NAP1L4, NCBP2AS2, NDUFA6, NEK1, NEK2, NEK3, NEK6, NEK7, NEK9, NHP2, NIPBL, NIPSNAP1, NLK, NME4, NOL7, NOLC1, NONO, NOP56, NPM1, NPM3, NQO1, NQO2, NSDHL, NSUN5, NT5E, NTRK1, NUAK1, NUCKS1, NUCLEOLIN, NUDC, NUDT21, NUMA1, NUP205, NUP93, OSBPL3, OSGEP, OXSR1, P3H3, P4HA1, PABPC1, PABPC4, PACSIN3, PAF1, PAG1, PAICS, PAK4, PARP1, PARP16, PCBP1, PCGF3, PCGF5, PCNA, PDAP1, PDCD6IP, PDE10A, PDGFRA, PDGFRB, PDIA4, PDIK1L, PDPK1, PDXK, PECR, PFKL, PFKP, PGRMC1, PGRMC2, PHB1, PHB2, PHF14, PHF6, PHGDH, PHKA2, PHKB, PHKG2, PIKFYVE, PIM1, PIM2, PIM3, PIP, PIP4K2A, PIP4K2B, PIP4K2C, PKMYT1, PKN1, PKN2, PKN3, PLD3, PLEC, PLK1, PLK4, PLRG1, PNN, POLR1C, POLR2A, POLR2B, POLR2C, POLR2E, POLR2H, POLR2L, POR, PPM1G, PPP1CA, PPP2CA, PPP2R1A, PPP4C, PPP4R2, PPP4R3A, PPP6C, PRDX3, PRDX4, PRKAA1, PRKAA2, PRKAB1, PRKAB2, PRKACA, PRKAG1, PRKAG2, PRKAR2A, PRKCA, PRKCB, PRKCD, PRKCQ, PRKD1, PRKD2, PRKD3, PRKDC, PRKG1, PRKX, PRMT1, PRNP, PRP4K, PRPF19, PRPF40A, PRPF6, PRPF8, PSIP1, PSMA3, PSMA4, PSMA5, PSMA6, PSMC3, PSMC5, PSMD13, PSMD3, PSMD7, PSTPIP2, PTCD3, PTGR1, PTK2, PTK2B, PTRH2, PUF60, PYCR1, PYCR2, RAB10, RAB11B, RAB14, RAB2A, RAB35, RAB5C, RAB7A, RACK1, RAD23B, RALY, RANGAP1, RAP1A, RARS1, RASSF2, RASSF4, RB1, RBBP6, RBBP7, RBM10, RBM14, RBM17, RBM25, RBM28, RBM39, RBM8A, RBMX, RCC2, RCN1, RING1, RIOK2, RIPK2, RNF169, RNF2, RO60, ROCK1, ROCK2, RPL10, RPL10A, RPL11, RPL12, RPL13, RPL13A, RPL14, RPL17, RPL18A, RPL22, RPL23, RPL23A, RPL24, RPL26, RPL27, RPL27A, RPL28, RPL3, RPL30, RPL34, RPL35A, RPL36A, RPL37A, RPL4, RPL5, RPL6, RPL7, RPL7A, RPL8, RPLP0, RPLP1, RPLP2, RPN1, RPN2, RPS10, RPS11, RPS12, RPS13, RPS14, RPS15A, RPS16, RPS17, RPS18, RPS19, RPS2, RPS20, RPS21, RPS23, RPS24, RPS25, RPS26, RPS27, RPS27A, RPS27L, RPS28, RPS29, RPS3, RPS3A, RPS4X, RPS5, RPS6, RPS6KA1, RPS6KA3, RPS6KA4, RPS6KA5, RPS6KA6, RPS7, RPS8, RPS9, RPSA, RRBP1, RRP7A, RSF1, RTCB, RTF1, RTN4, RTRAF, RUVBL1, RUVBL2, S100A11, S100A7, S100A9, S100P, SACK1A, SACK1B, SACK1D, SACK1G, SAP18, SAP30BP, SAR1A, SART3, SCARB1, SCCPDH, SDC1, SDC2, SDC4, SDHA, SEC13, SEC16A, SEC22B, SEC61A1, SEC63, SERPINA1, SERPINB3, SERPINH1, SET, SF3A1, SF3A2, SF3A3, SF3B1, SF3B2, SF3B3, SF3B4, SFPQ, SGK2, SGK3, SHMT2, SIGMAR1, SIK1, SIK2, SIK3, SKIC8, SKP1, SLC1A5, SLC25A10, SLC25A11, SLC25A24, SLC25A3, SLC25A4, SLC25A5, SLC2A1, SLC39A14, SLC39A7, SLC3A2, SLC7A5, SLK, SMARCA1, SMARCA4, SMARCA5, SMARCC1, SMARCC2, SMARCE1, SMU1, SNRNP200, SNRNP40, SNRNP70, SNRPA, SNRPB, SNRPB2, SNRPC, SNRPD1, SNRPD2, SNRPD3, SNRPG, SNU13, SNW1, SNX24, SOAT1, SON, SPR, SPTAN1, SPTBN1, SPTLC1, SRC, SREK1, SRP14, SRP68, SRPRB, SRRM1, SRRM2, SRRT, SRSF1, SRSF10, SRSF11, SRSF2, SRSF3, SRSF4, SRSF5, SRSF6, SRSF7, SRSF9, SSR3, SSRP1, STK10, STK11, STK16, STK17A, STK17B, STK26, STK3, STK33, STK35, STK38, STK39, STK4, STOM, STOML2, STRADA, SUB1, SUGP2, SUPT16H, SUPT5H, SUPT6H, SURF4, SYK, SYNCRIP, TAB1, TAGLN2, TANK, TAOK1, TAOK2, TAOK3, TARDBP, TBK1, TBKBP1, TBP, TCOF1, TCP1, TEC, TECR, TEK, TESK1, TESK2, TEX10, TFAM, TFG, TFRC, TGFBR1, TGFBR2, TGM2, TGM3, THRAP3, TIMM50, TLN1, TMED10, TMEM33, TMEM94, TMT1A, TNIK, TNK1, TNK2, TNPO1, TOMM5, TOP1, TOP2A, TOP2B, TP53RK, TPM1, TPM3, TPPP3, TPRKB, TRA2A, TRA2B, TRAF2, TRIM26, TRIM28, TROAP, TSR1, TTC14, TTK, TUBB, TUFM, TXLNA, TXN, TXNDC5, TYK2, U2AF2, U2SURP, UBE2G2, UBTF, UGGT1, ULK1, ULK3, VAC14, VAPA, VARS1, VCL, VCP, VCX2, VDAC1, VDAC2, VIL1, VIM, VPS4A, WARS1, WDR1, WDR18, WDR44, WEE1, XPO1, XPO5, XPOT, YARS1, YEATS4, YES1, YWHAB, YWHAE, YWHAG, YWHAH, YWHAQ, YWHAZ, ZC3H18, ZMYND8, ZNF253, ZRANB2
Column: mmc1.xlsx-Lysate_mix_2-gene_name

Genes (1271): A2M, AAK1, ABCB10, ABCE1, ABCF1, ABL1, ABL2, ACAD10, ACAD11, ACADM, ACADSB, ACADVL, ACIN1, ACLY, ACO2, ACOX1, ACSF2, ACSL1, ACSL3, ACSL5, ACSS3, ACTC1, ACTG1, ACTL6A, ACTN4, ACTR1A, ACVR1, ACVR1B, ACVR2A, ACVR2B, ADCK1, ADK, AFF1, AFF4, AFG3L2, AGK, AGRN, AHCYL1, AHSA1, AHSG, AIFM1, AIMP1, AK4, AKR1C3, ALDH18A1, ALDH1A1, ALDH1A2, ALDH1B1, ALDH2, ALDH3A2, ALDH4A1, ALDOA, ALG1, ALPP, ALYREF, ANAPC1, ANAPC4, ANAPC5, ANAPC7, ANKRD54, ANP32A, ANP32B, ANXA1, ANXA2, ANXA4, AP1B1, AP2A1, AP2A2, AP2B1, AP2M1, AP2S1, AP3B1, APEX1, APLP2, APOB, APRT, ARCN1, ARF4, ARGLU1, ARHGDIA, ARHGEF11, ARK2N, ARL1, ARPC1B, ARPC2, ARPC4, ATAD3A, ATP1A1, ATP2A2, ATP5F1A, ATP5F1B, ATP5F1C, ATP5F1E, ATP5MJ, ATP5PD, ATP5PO, ATP6V0A1, ATP6V0D1, ATXN2L, AUP1, AURKA, AURKB, AURKC, AXIN2, AXL, AZGP1, AZI2, BAG2, BANF1, BASP1, BAZ1B, BCAS2, BCLAF1, BCR, BLMH, BLVRA, BMP2K, BMPR1A, BMPR1B, BMPR2, BMX, BRAF, BRD2, BRD4, BRD9, BRSK2, BSG, BST2, BTF3, BTK, BUB1, BUB3, BYSL, BZW2, C1orf174, C2CD5, C3, CAB39, CABLES1, CABLES2, CAD, CALCOCO2, CALM1, CAMK2B, CAMK2D, CAMK2G, CAMKK1, CAMKK2, CAND1, CANX, CAPN1, CAPN6, CAPRIN1, CAPZA1, CASK, CASP14, CAST, CAT, CBX3, CBX5, CCAR1, CCNA2, CCNB1, CCNB2, CCNE1, CCNE2, CCNH, CCNK, CCNQ, CCNT1, CCNT2, CCT3, CCT4, CCT6A, CCT7, CD55, CD59, CDC16, CDC23, CDC27, CDC37, CDC42, CDC42BPA, CDC42BPB, CDC5L, CDC73, CDK1, CDK10, CDK11B, CDK12, CDK13, CDK16, CDK17, CDK18, CDK2, CDK5, CDK6, CDK7, CDK8, CDK9, CDKL5, CEBPZOS, CENPB, CEP192, CHCHD3, CHD4, CHEK1, CHEK2, CHERP, CHMP1A, CHMP1B, CHMP2A, CHMP2B, CHMP3, CHMP4B, CHP1, CHTOP, CHUK, CILK1, CISD2, CIT, CKAP4, CLK1, CLK2, CLK3, CLK4, CLPX, CLTC, CMBL, CNN2, CNP, COPA, COPB1, COPS2, COQ8A, COQ8B, COX4I1, COX6C, COXFA4, CP, CPOX, CPVL, CRKL, CSE1L, CSF1R, CSH2, CSK, CSN1S1, CSNK1A1, CSNK1D, CSNK1E, CSNK1G1, CSNK1G3, CSNK2A1, CSNK2A2, CSNK2B, CSTA, CTCF, CTDSPL2, CTNNB1, CTNND1, CTPS1, CTR9, CTSB, CTSC, CTTN, CYB5R3, CYC1, CYP11A1, CYP19A1, DAP3, DAPK1, DAPK3, DARS1, DCAF7, DCD, DCK, DCN, DCTPP1, DCXR, DDB1, DDOST, DDR1, DDR2, DDX1, DDX17, DDX21, DDX24, DDX3X, DDX41, DDX46, DDX5, DDX54, DEK, DHCR24, DHCR7, DHRS2, DHRS3, DHX15, DHX30, DHX9, DIAPH1, DKC1, DLAT, DLST, DNAJA1, DNAJA2, DNAJA3, DNAJB11, DPEP1, DPM1, DPP4, DPYSL2, DSC1, DSG1, DSP, DSTN, DSTYK, DYNC1H1, DYNLL1, DYRK1A, DYRK1B, DYRK2, ECH1, EEF1D, EEF2, EFCAB14, EFTUD2, EGFR, EHMT1, EHMT2, EIF1AX, EIF2AK1, EIF2AK3, EIF2AK4, EIF2S1, EIF2S2, EIF2S3, EIF3A, EIF3B, EIF3C, EIF3D, EIF3E, EIF3F, EIF3G, EIF3H, EIF3I, EIF3J, EIF3K, EIF3L, EIF3M, EIF4A3, EIF4B, EIF4G1, EIF4H, EIF5, EIF5A, EIF5B, ELOB, EML4, ENY2, EP300, EPB41L2, EPDR1, EPHA1, EPHA2, EPHA3, EPHA4, EPHA5, EPHA7, EPHB1, EPHB2, EPHB3, EPHB4, EPRS1, ERBB4, ERCC2, ERGIC1, ERH, ERN1, ERO1A, ERP44, ESYT1, EWSR1, EZR, F13A1, FABP5, FAF2, FAM110B, FAM120A, FAM222B, FARP1, FASN, FASTKD4, FASTKD5, FBL, FBRS, FDXR, FECH, FER, FES, FGA, FGB, FGFR1, FGFR2, FGFR3, FGFR4, FGG, FGR, FIBP, FIG4, FLG, FLG2, FLOT1, FLOT2, FLT4, FN3K, FN3KRP, FRK, FSCN1, FTH1, FTL, FUBP1, FUS, FYN, G3BP1, GAK, GANAB, GAPVD1, GAR1, GART, GATD3, GC, GCDH, GCN1, GFPT1, GGCT, GGCX, GGH, GLB1, GLRX3, GLUL, GNA11, GNAI2, GNAI3, GNAQ, GNB1, GNG5, GOLGA2, GOT1, GPC1, GPC3, GPC6, GPI, GRAMD1A, GRK2, GRK3, GSK3A, GSK3B, GSKIP, GSN, GSPT1, GSR, GSTP1, GTF2F1, GTF2F2, GTF2I, H1-0, H1-4, H1-5, H2AX, H2AZ1, H2BC11, HACD3, HADHA, HADHB, HARS1, HASPIN, HBE1, HCK, HDAC1, HDAC10, HDAC6, HDGF, HDGFL2, HDLBP, HEXIM1, HIPK1, HIPK2, HIPK3, HIRIP3, HK1, HLA-A, HLA-C, HM13, HMG20A, HMGA1, HMGB2, HMGB3, HMGCL, HMGN1, HNRNPA0, HNRNPA3, HNRNPC, HNRNPDL, HNRNPF, HNRNPH3, HNRNPM, HNRNPR, HNRNPU, HNRNPUL1, HNRNPUL2, HP1BP3, HPCAL1, HPGDS, HPRT1, HSD11B2, HSD17B1, HSD17B11, HSD17B12, HSD17B2, HSD17B4, HSD3B1, HSDL2, HSP90AA1, HSPA1A, HSPA2, HSPA5, HSPA8, HSPA9, HSPB1, HSPH1, HTATSF1, IARS1, IDH3A, IDH3B, IFNLR1, IGF1R, IGF2BP1, IGF2BP3, IKBKB, IKBKE, IKBKG, ILF2, ILF3, ILK, IMMT, IMPDH2, INCENP, INPPL1, INSR, IPMK, IPO7, IQGAP1, IQGAP2, IRAK1, IRAK3, IRAK4, IRS4, ISOC1, ISOC2, IST1, IWS1, JAK1, JAK2, JAK3, JUP, KARS1, KDR, KHDRBS1, KHSRP, KMT2A, KPNA2, KPNB1, KPRP, KRT10, KRT13, KRT14, KRT18, KRT19, KRT4, KRT5, KRT77, KRT78, KRT8, KRT80, KSR1, LAMTOR1, LAMTOR2, LAMTOR3, LARP1, LASP1, LATS1, LATS2, LCK, LDAF1, LEO1, LGALS3BP, LGALS8, LIMK1, LIMK2, LIMS1, LIN7C, LMNA, LMNB1, LMNB2, LOC102724594, LONP1, LPCAT1, LPCAT3, LRPAP1, LRRC59, LRRK2, LSM14A, LTF, LTV1, LUC7L2, LUC7L3, LUZP1, LYN, LYPLA1, LYZ, MACROH2A1, MACROH2A2, MAGOHB, MAIP1, MAOA, MAP2K1, MAP2K2, MAP2K3, MAP2K4, MAP2K5, MAP2K6, MAP3K1, MAP3K10, MAP3K11, MAP3K15, MAP3K2, MAP3K20, MAP3K21, MAP3K3, MAP3K4, MAP3K5, MAP3K6, MAP3K7, MAP3K9, MAP4, MAP4K1, MAP4K2, MAP4K3, MAP4K4, MAP4K5, MAP7D1, MAPK1, MAPK11, MAPK14, MAPK3, MAPK6, MAPK7, MAPK8, MAPK9, MAPKAPK3, MAPKAPK5, MAPRE1, MARCKS, MARK1, MARK2, MARK3, MARK4, MAST3, MAST4, MAT2A, MATR3, MCCC2, MCM2, MCM3, MCM6, MCM7, MELK, MELTF, MERTK, MET, MFAP1, MFGE8, MIF, MINK1, MKNK1, MKNK2, MLLT1, MNAT1, MOB1B, MOB2, MPC2, MPST, MRPL12, MRPL47, MRPL57, MRPS15, MRPS2, MRPS22, MRPS23, MRPS26, MRPS27, MRPS28, MRPS31, MRPS35, MRPS7, MRPS9, MRTO4, MSH6, MST1R, MTA2, MTDH, MTHFD1, MYBBP1A, MYH10, MYH9, MYL12B, MYL6, MYLK, MYLK3, MYO1B, MYO1D, NACA, NADSYN1, NAGK, NAP1L4, NCBP1, NDUFA6, NEK1, NEK2, NEK3, NEK6, NEK7, NEK9, NHERF1, NHP2, NIPBL, NIPSNAP1, NIPSNAP2, NLK, NME4, NOL7, NOLC1, NONO, NOP56, NPM1, NQO1, NQO2, NSDHL, NSUN5, NT5E, NTRK1, NUAK1, NUAK2, NUCKS1, NUCLEOLIN, NUDT18, NUDT21, NUMA1, NUP93, OAT, OSBPL3, OSGEP, OXSR1, P3H3, P4HA1, PABPC1, PABPC4, PABPN1, PACSIN3, PAF1, PAG1, PAK4, PARP1, PARP16, PBRM1, PCBP1, PCGF3, PCGF5, PDCD5, PDCD6, PDCD6IP, PDE10A, PDGFRA, PDGFRB, PDIA6, PDIK1L, PDLIM1, PDPK1, PDXK, PFKL, PFKP, PGAM1, PGAM5, PGRMC1, PGRMC2, PHB1, PHB2, PHF14, PHF5A, PHGDH, PHKB, PHKG2, PIKFYVE, PIM1, PIM2, PIM3, PIP, PIP4K2A, PIP4K2B, PIP4K2C, PKMYT1, PKN1, PKN2, PKN3, PLD3, PLEC, PLIN3, PLK1, PLK4, PLRG1, PMPCA, PNN, POGZ, POLR2A, POLR2B, POLR2C, POLR2E, POLR2G, POLR2H, POLR2J, POLR2L, PON2, POR, PPIH, PPM1G, PPP1CA, PPP1CB, PPP2CA, PPP2R1A, PPP4C, PPP4R2, PPP4R3A, PPP6C, PRDX4, PRKAA1, PRKAA2, PRKAB1, PRKAB2, PRKACA, PRKAG1, PRKAG2, PRKAR1A, PRKAR2A, PRKCA, PRKCB, PRKCD, PRKCQ, PRKD1, PRKD2, PRKD3, PRKDC, PRKG1, PRKX, PRMT1, PRNP, PRP4K, PRPF19, PRPF40A, PRPF6, PRPF8, PRSS3, PRSS8, PSIP1, PSMA1, PSMA2, PSMA3, PSMA4, PSMA6, PSMA7, PSMC2, PSMC3, PSMC5, PSMC6, PSMD1, PSMD12, PSMD13, PSMD3, PSMD7, PSME1, PSME2, PSME3, PSPC1, PSTPIP2, PTCD3, PTGES3, PTGR1, PTK2, PTK2B, PTPN1, PTRH2, PUF60, PYCR1, PYCR2, RAB10, RAB14, RAB18, RAB1A, RAB27A, RAB2A, RAB35, RAB5C, RAB7A, RACK1, RAD23B, RALB, RALY, RANBP2, RAP2B, RARS1, RASSF2, RASSF4, RB1, RBBP7, RBL1, RBM14, RBM17, RBM25, RBM39, RBM8A, RBMX, RCC2, RCN1, REEP5, RING1, RIOK2, RIPK2, RNF169, RNF2, RNH1, RO60, ROCK1, ROCK2, RPL10, RPL10A, RPL11, RPL12, RPL13, RPL13A, RPL14, RPL17, RPL18A, RPL21, RPL23, RPL23A, RPL24, RPL26, RPL27, RPL27A, RPL28, RPL29, RPL3, RPL30, RPL35, RPL35A, RPL36A, RPL37A, RPL38, RPL4, RPL5, RPL6, RPL7, RPL7A, RPL8, RPLP0, RPLP1, RPLP2, RPN1, RPN2, RPRD1B, RPS10, RPS11, RPS12, RPS13, RPS14, RPS15A, RPS16, RPS17, RPS18, RPS19, RPS2, RPS20, RPS21, RPS23, RPS24, RPS25, RPS26, RPS27, RPS27A, RPS28, RPS3, RPS3A, RPS4X, RPS5, RPS6, RPS6KA1, RPS6KA3, RPS6KA4, RPS6KA5, RPS6KA6, RPS7, RPS8, RPS9, RPSA, RRBP1, RRP1B, RSF1, RTCB, RTF1, RTRAF, RUVBL1, RUVBL2, S100A11, S100A14, S100A7, S100A9, S100P, SACK1A, SACK1B, SACK1D, SACK1G, SAE1, SAFB, SAFB2, SAP18, SAP30BP, SART3, SCAF11, SDC1, SDC2, SDHA, SDHB, SEC13, SEC16A, SEC22B, SEC61A1, SEC63, SEPTIN7, SEPTIN9, SERBP1, SERPINA1, SERPINA3, SERPINB12, SERPINB2, SERPINB4, SERPINB9, SERPINH1, SET, SF3A1, SF3A3, SF3B1, SF3B2, SF3B3, SF3B4, SFPQ, SGK2, SGK3, SIK1, SIK2, SIK3, SKIC8, SKP1, SLC16A1, SLC1A5, SLC25A10, SLC25A11, SLC25A22, SLC25A24, SLC25A3, SLC25A4, SLC25A5, SLC2A1, SLC3A2, SLK, SMARCA4, SMARCA5, SMARCB1, SMARCC1, SMARCC2, SMARCE1, SMC1A, SMU1, SNAP23, SNCA, SNRNP200, SNRNP40, SNRNP70, SNRPA, SNRPB, SNRPB2, SNRPC, SNRPD2, SNRPD3, SNW1, SNX3, SNX6, SOD2, SON, SPCS2, SPTAN1, SPTBN1, SPTLC1, SRC, SRFBP1, SRP14, SRP68, SRP9, SRPRB, SRRT, SRSF1, SRSF10, SRSF11, SRSF2, SRSF3, SRSF4, SRSF5, SRSF6, SRSF7, SRSF9, SSR4, SSRP1, STK10, STK11, STK16, STK17A, STK17B, STK25, STK26, STK3, STK33, STK35, STK38, STK38L, STK39, STK4, STOM, STOML2, STRADA, STRAP, STT3A, STT3B, SUB1, SUGP2, SUPT16H, SUPT5H, SUPT6H, SURF4, SYK, SYNCRIP, TAB1, TAF1C, TAGLN, TAGLN2, TANK, TAOK1, TAOK2, TAOK3, TARDBP, TARS1, TBK1, TBKBP1, TBP, TCOF1, TCP1, TEC, TECR, TEK, TELO2, TESK1, TESK2, TFAM, TFG, TFRC, TGFBR1, TGFBR2, TGM3, THRAP3, TIMCC, TIMM44, TIMM50, TIMMDC1, TLN1, TM9SF3, TMED10, TMEM109, TMEM33, TMEM43, TMPO, TMT1A, TMX1, TMX3, TNIK, TNK1, TNK2, TNPO1, TOMM5, TOP1, TOP2A, TOP2B, TP53RK, TPM1, TPM3, TPPP3, TPRKB, TRA2A, TRA2B, TRAF2, TRIM28, TRIP13, TSG101, TSPYL2, TSR1, TST, TTC14, TTK, TUBA1C, TUBB, TUBB6, TUFM, TXLNA, TYK2, U2AF2, U2SURP, UBAP2L, UBE2G2, UBTF, UGGT1, ULK1, ULK3, USP9X, VAC14, VARS1, VCP, VCX2, VDAC1, VDAC2, VIL1, VIM, VPS4A, WDR18, WDR44, WDR82, WEE1, WIZ, XPO1, XPO5, XPOT, YBX1, YES1, YWHAB, YWHAE, YWHAG, YWHAH, YWHAQ, YWHAZ, ZC3H15, ZC3H18, ZFR, ZMYND8, ZRANB2
Column: mmc1.xlsx-Lysate_mix_3-gene_name

Paper: PMC12076712 (part 1 of 13)
